Paper: PMC9855425
Source: Rummagene, which extracts columns of genes from supplementary tables. Genes are given as human symbols even where the study used another organism, and not in the table's order.

Column: biology-12-00037.nxml--System_Symbol
Caption: system included 22 blood group systems, comprising 26 genes and 5 platelet antigen genes (**Table 1**)  Blood group systems and HPA included in the NGS test systemABOGYPAA4GALTRHCEB-CAMKELFUT3DARCSLC14A1SLC4A1ACHEART4AQP1FUT1GYPCCD55CR1CD44ABCG2ABCB6SMIM1SLC29A1ITGB3GP1BAITGA2BITGA2CD109
Genes (14): A4GALT, ABO, ACHE, AQP1, ART4, BCAM, CD44, CD55, CR1, FUT1, KEL, SLC14A1, SLC29A1, SLC4A1
